Paper: PMC9439635
Gene lists read by software from the paper's tables and supplementary files (Rummagene). Names were converted to human gene symbols, whatever the organism studied; row order is not kept.

Column: medi-101-e29554.nxml--Upstream_Regulator_u
Caption: complexes, nuclear outer membranes, extracellular spaces, and extracellular regions for each pruning type (Tables **4**)  Top upstream regulators after Bonferroni Correction is given in the tableSTAT2IRF9IFNB1IL1BIRF3
Genes (5): IFNB1 IL1B IRF3 IRF9 STAT2
